Paper: PMC5928229
Source: Rummagene, which extracts columns of genes from supplementary tables. Genes are given as human symbols even where the study used another organism, and not in the table's order.

Column: 41523_2018_62_MOESM3_ESM.docx-0-gene
Caption: To determine which of the upregulated genes from the P**2**  Supplementary Table 2
Genes (42): GIPR SLC7A9 NEU4 CLDN15 BNIP5 F7 BAIAP2L2 PAG1 OLFM1 GLTPD2 SLC3A1 PRRT2 DPP4 ZBED3 PHACTR3 TMPRSS2 SLC5A2 CYP2B6 CA11 ZBTB20 HSD11B2 HUNK NRIP2 GDF15 TTYH1 GPA33 INHBB SLCO4A1 EPB41L3 SLC17A9 NALF1 SHH CRACR2B SESN3 RAB40B SLC44A5 GABRB3 NR0B1 NOL4L CEACAM5 LGALS9C PCDHGA6

Column: 41523_2018_62_MOESM3_ESM.docx-0-gene_1
Caption: To determine which of the upregulated genes from the P**2**  Supplementary Table 2
Genes (12): NNAT HOXC6 POU2AF2 DENND11 NDRG2 SMOC1 FOXL1 MSX2 STARD10 NAALADL2 IRF8 TFF1
